Gene lists read by software from the paper's tables and supplementary files (Rummagene). Names were converted to human gene symbols, whatever the organism studied; row order is not kept.

Genes (54): ABCA1 ABCG8 ACE ACTN3 ADCY5 ADIPOQ ADORA2A ADRB3 ALDH2 ANGPTL3 APOA2 APOA5 BCO1 BDNF CD36 CLOCK COL5A1 COMT CYP19A1 CYP1A2 CYP2R1 F5 FADS1 FTO FUT2 GC GLO1 GSTP1 GSTT1 HFE IRF4 IRS1 LEPR LIPC MC4R MCM6 MMP1 MMP3 MTHFD1 MTHFR NMB NOS3 NQO1 PEMT SLC2A2 SLC30A3 SOD2 TCF7L2 TF TFR2 TMPRSS6 TRPM6 UCP1 WNT16
Column: sj-docx-1-nah-10.1177_02601060251415144.docx-0-Gene

Paper: PMC13744599
